Paper: PMC2599757
Source: Rummagene, which extracts columns of genes from supplementary tables. Genes are given as human symbols even where the study used another organism, and not in the table's order.

Column: ehp-116-1642.nxml--Gene
Caption: on 200 ng of cDNA using intron-spanning primers for the various genes listed in **Table 1**  Human gene-specific primers for quantitative real-time reverse transcriptase PCRESR1ESR2ESRRAESRRBESRRGGPR30B2M
Genes (7): B2M, ESR1, ESR2, ESRRA, ESRRB, ESRRG, GPER1
